Gene lists read by software from the paper's tables and supplementary files (Rummagene). Names were converted to human gene symbols, whatever the organism studied; row order is not kept.

Genes (19): ADGRV1 ANXA4 ARHGEF4 ARL15 C1QTNF7 CREBRF ENTPD1 FNDC3B FRMD4A GRIN2A KIAA1217 NCALD OR9Q1 PCCA PJA2 PRR15 RAB10 TMTC2 UBE2E2
Column: vdab049.nxml--Annotation
Caption: lncRNAs, 3 Alu elements, 9 LINE-1 elements, and 18 H3K27ac histone marks (Figure 3A, **Table 2**)  Elastic Net Selected Final FeaturesOR9Q1BCKDHA B3GNT8RAB10ENTPD1PCCAUBE2E2FNDC3BARL15PJA2ARHGEF4C1QTNF7KIAA1217ANXA4PRR15GRIN2ACREBRFFRMD4ARP11-745O10.4 TMBIM4NCALDADGRV1TMTC2

Paper: PMC8209591
